Source: Rummagene, which extracts columns of genes from supplementary tables. Genes are given as human symbols even where the study used another organism, and not in the table's order.

Genes (5): BRAF, DNAH9, HRAS, NRAS, TG
Column: Table_4.XLSX-THCA-genes; Table_1.XLSX-Sheet1-THCA
Caption: mutations for driver genes identified by FI-net have been summarized in Figure 6 and **Supplementary Table 4**  The ratios of deleterious mutations for driver genes identified by FI-net  Click here for additional data file

Genes (13): CEBPA, DNMT3A, FLT3, IDH1, IDH2, KRAS, NPM1, NRAS, RUNX1, TET2, TP53, U2AF1, WT1
Column: Table_4.XLSX-LAML-genes; Table_1.XLSX-Sheet1-LAML

Genes (35): ABCD1, ADGRV1, ARHGAP5, ARID1A, ATRX, CADPS, CIC, DNAH5, DNMT3A, EGFR, FAT2, FUBP1, HMCN1, IDH1, IDH2, LRP2, MUC16, MYH2, MYH8, NF1, NIPBL, NOTCH1, OBSCN, PDGFRA, PIK3CA, PIK3R1, PRDM9, PRPF8, PTEN, PTPN11, RYR2, SMARCA4, SYNE1, TP53, TUBA1C
Column: Table_4.XLSX-LGG-genes; Table_1.XLSX-Sheet1-LGG

Genes (18): ATM, BRCA1, BRCA2, CDH1, FAT3, FLG, GATA3, HMCN1, KMT2C, MAP2K4, MAP3K1, NEB, PIK3CA, PTEN, RUNX1, RYR2, TP53, USH2A
Column: Table_4.XLSX-BRCA-genes; Table_1.XLSX-Sheet1-BRCA

Genes (27): ADGRV1, AHNAK2, APOB, BRCA1, BRCA2, CACNA1C, CDK12, CSMD3, DNAH5, DST, EGFR, FAT3, GLI2, HMCN1, LRP2, MUC16, MUC17, NF1, PRKDC, RB1, RYR2, SON, TENM1, TP53, USH2A, ZFYVE26, ZNF236
Column: Table_4.XLSX-OV-genes; Table_1.XLSX-Sheet1-OV

Genes (23): AFF2, ATRX, CHD8, DNAH5, EGFR, FLG, FLNA, HMCN1, IDH1, LRP2, LZTR1, MUC16, MUC17, NF1, PCLO, PIK3CA, PIK3R1, PTEN, RB1, RYR2, SPTA1, TP53, USH2A
Column: Table_4.XLSX-GBM-genes; Table_1.XLSX-Sheet1-GBM

Genes (35): AHNAK, ASXL3, CASP8, CDKN2A, COL11A1, CSMD3, DNAH5, DNAH7, DNAH8, DNAH9, DST, FAM135B, FAT1, FAT3, FLG, HUWE1, KMT2D, LRP1B, MUC16, NOTCH1, NSD1, OBSCN, PCLO, PIK3CA, PKHD1L1, PLEC, PRDM9, PRKDC, RYR2, SI, SMARCA4, SYNE1, TP53, USH2A, XIRP2
Column: Table_4.XLSX-HNSC-genes; Table_1.XLSX-Sheet1-HNSC

Genes (37): AHNAK, AHNAK2, ARID1A, ATM, CLIP1, DNAH17, DNAH3, DNAH5, DNAH7, DNAH8, DST, ELF3, EP300, ERBB2, ERCC2, FAT4, FGFR3, FLG, HMCN1, KDM6A, KMT2B, KMT2C, LRP1B, MACF1, MDN1, MUC16, MUC17, NEB, OBSCN, PDE4DIP, PIK3CA, RYR2, SF3B3, SPTAN1, SYNE1, TP53, XIRP2
Column: Table_4.XLSX-BLCA-genes; Table_1.XLSX-Sheet1-BLCA

Genes (37): ABCB5, APOB, ARID1A, BRAF, CACNA1E, CD163, CNGB3, COL11A1, CSMD1, CSMD3, EGFR, FAT3, FBN2, FLG, HDAC2, HMCN1, KEAP1, KRAS, LRP1B, MUC16, MUC17, NF1, NLRP2, NLRP3, PAPPA2, RYR2, RYR3, SPTA1, STK11, TP53, TRPV5, TRRAP, USH2A, XIRP2, ZEB1, ZFHX4, ZNF804A
Column: Table_4.XLSX-LUAD-genes; Table_1.XLSX-Sheet1-LUAD

Genes (17): COL11A1, CSMD3, DNAH11, DNAH5, FLG, LRP1B, MUC16, PKHD1L1, RYR2, RYR3, SI, SPTA1, SYNE1, TP53, USH2A, XIRP2, ZFHX4
Column: Table_4.XLSX-LUSC-genes; Table_1.XLSX-Sheet1-LUSC

Genes (10): BAP1, DNAH9, DST, KDM5C, MTOR, MUC4, PBRM1, PTEN, SETD2, VHL
Column: Table_4.XLSX-KIRC-genes; Table_1.XLSX-Sheet1-KIRC

Genes (12): ANKRD30BL, CDC27, FRG1, MUC16, MUC2, MUC4, MUC6, NBPF10, PABPC1, PTEN, SDHA, TP53
Column: Table_4.XLSX-KICH-genes; Table_1.XLSX-Sheet1-KICH

Genes (67): A1CF, ADGRV1, ANK3, ANKRD11, APOB, ATP1A2, BCLAF1, CACNA1D, CACNA1G, CACNA1I, CELSR1, CHD5, COL1A1, COL2A1, COL4A4, CSMD1, CSMD2, CYFIP2, DNAH3, DNAH5, DNAH7, DNAH8, DNAH9, EP400, EPHB2, FAT3, FAT4, FLG, GRIK3, GUCY1A1, HECW2, HIVEP1, INPP5D, ITGAL, KCNB1, KCND3, KCNJ6, KCNQ5, KIF21B, KMT2A, KSR2, LRP1B, LTBP2, MGAM, MUC16, MUC17, MYH1, MYH11, MYLK, NBPF1, NF1, NRAS, PCDHA11, PCDHA12, PCDHA13, PCLO, PKHD1L1, SCN8A, SLC12A5, SLC4A8, SPEG, SRGAP3, TP53, TRRAP, USH2A, WNK2, XIRP2
Column: Table_4.XLSX-SKCM-genes; Table_1.XLSX-Sheet1-SKCM

Genes (32): AHNAK2, ANKRD36C, ATM, COL11A1, CSMD3, DNAH17, DNAH7, EP400, FAT3, FOXA1, HMCN1, KMT2C, KMT2D, LRP1B, MACF1, MLLT3, MUC16, MUC17, MUC4, MYH8, NBPF1, NBPF10, OBSCN, PCLO, RYR1, RYR2, RYR3, SPOP, SPTA1, SYNE1, TP53, USH2A
Column: Table_4.XLSX-PRAD-genes; Table_1.XLSX-Sheet1-PRAD

Genes (22): APC, CNTNAP5, DNAH11, DST, FAT4, FBXW7, KRAS, LRP1B, MUC16, MUC4, MYCBP2, NEB, OBSCN, PCLO, PRKDC, RYR2, SMAD4, SOX9, SYNE1, TP53, TRRAP, ZC3H13
Column: Table_4.XLSX-COAD-genes; Table_1.XLSX-Sheet1-COAD

Genes (13): APC, ATM, KRAS, LRTM3, MEGF11, NCOR2, NEFH, NRAS, SYNE1, TBP, TP53, ZFPM1, ZSCAN1
Column: Table_4.XLSX-READ-genes; Table_1.XLSX-Sheet1-READ

Genes (30): ARID1A, BRD8, CDH1, CSMD1, CSMD3, DNAH11, DNAH3, DNAH5, DNAH7, DNAH8, DST, FAT3, FAT4, FLG, HMCN1, HSPG2, LRP1B, MUC16, NEB, OBSCN, PCLO, PIK3CA, PLEC, RYR2, RYR3, SMAD4, SPTA1, SYNE1, TP53, USH2A
Column: Table_4.XLSX-STAD-genes; Table_1.XLSX-Sheet1-STAD

Genes (28): APOB, ARID1A, ASPM, CSMD3, CTNNB1, DMD, DNAH10, DNAH2, DNAH5, DNAH7, DNAH8, DNAH9, DST, FAT1, FAT3, FAT4, LRP2, MACF1, NEB, PCLO, PIK3CA, PIK3R1, PTEN, RYR2, RYR3, SYNE1, TP53, USH2A
Column: Table_4.XLSX-UCEC-genes; Table_1.XLSX-Sheet1-UCEC

Genes (5): CTNNB1, IDUA, NEFH, OTOP1, TP53
Column: Table_4.XLSX-ACC-genes; Table_1.XLSX-Sheet1-ACC

Genes (12): ADGRV1, DST, EP300, FLG, KMT2C, KMT2D, MUC4, MYH9, PIK3CA, PLEC, SYNE1, SYNE2
Column: Table_4.XLSX-CESC-genes; Table_1.XLSX-Sheet1-CESC

Genes (17): CSMD3, DNAH10, DNAH5, DST, DYNC2H1, HMCN1, LAMA1, LRP1B, MUC16, MUC4, PCLO, RYR2, RYR3, SYNE1, TP53, USH2A, ZIC4
Column: Table_4.XLSX-ESCA-genes; Table_1.XLSX-Sheet1-ESCA

Genes (18): ALMS1, BAP1, BLTP1, CUBN, CUL3, DNAH8, FAT1, KIF1A, KMT2C, LRP2, MET, MUC4, PCLO, PKHD1, SETD2, SMARCA4, SYNE1, WDFY3
Column: Table_4.XLSX-KIRP-genes; Table_1.XLSX-Sheet1-KIRP

Genes (34): ABCA13, ADGRV1, APOB, CSMD3, CTNNB1, DMD, DNAH1, DNAH10, DNAH5, DNAH6, DNAH8, DNAH9, DYNC1H1, FLG, FRAS1, KMT2C, KRTAP4-3, LRP1B, LRP2, MUC16, MUC2, MUC4, MUC6, NEB, OBSCN, PCLO, PKHD1L1, RYR2, RYR3, SYNE1, SYNE2, TP53, USH2A, XIRP2
Column: Table_4.XLSX-LIHC-genes; Table_1.XLSX-Sheet1-LIHC

Genes (9): KIT, KRAS, MUC2, MUC4, MUC6, NRAS, OBSCN, PLEC, SEC22B
Column: Table_4.XLSX-TGCT-genes; Table_1.XLSX-Sheet1-TGCT

Genes (20): ADGRV1, BACH1, DNAH17, DNAH5, DNAH8, GTF2I, HMCN1, HRAS, KMT2C, LRP2, MACF1, MUC16, MUC2, MUC4, MUC6, NEB, OBSCN, RRBP1, RYR2, TNXB
Column: Table_4.XLSX-THYM-genes; Table_1.XLSX-Sheet1-THYM

Genes (7): CHD4, FBXW7, MUC4, PIK3CA, PPP2R1A, PTEN, TP53
Column: Table_4.XLSX-UCS-genes; Table_1.XLSX-Sheet1-UCS

Genes (5): BAP1, EIF1AX, GNA11, GNAQ, SF3B1
Column: Table_4.XLSX-UVM-genes; Table_1.XLSX-Sheet1-UVM

Paper: PMC7683798
